Paper: PMC10041688
Source: Rummagene, which extracts columns of genes from supplementary tables. Genes are given as human symbols even where the study used another organism, and not in the table's order.

Column: v1.xml-Table_2-Unnamed_0; v1.xml-Table_3-Unnamed_0
Genes (6): CAT, IGF2, ESR1, SOD1, IGF2R, ESR2
